Paper: PMC12540212
Source: Rummagene, which extracts columns of genes from supplementary tables. Genes are given as human symbols even where the study used another organism, and not in the table's order.

Column: 18_2025_5898_MOESM1_ESM.xlsx-DEPs-Unnamed_3
Genes (872): FECH ACBD3 PAPSS2 MSI1 SLC27A2 HEATR5B HNRNPA3 TFB1M HINT2 MRPL23 MRPL22 TST CDK6 FUCA2 GNB1L MKLN1 SNUPN NUDT11 GDI1 DERL1 CHST7 DPYSL5 MRPL11 OSBPL11 WDR13 HLA-A CACYBP DARS2 ASH2L SHMT1 BPHL TRAPPC1 SRXN1 USP10 SMAD4 DUSP12 UBAP2 MEIS2 MED23 AK3 DOLPP1 CCNB1 PGAM5 CDKN1B GABARAPL2 ARID3A MFF S100A13 ZC3H11A PLA2G4A MVD IFRD2 LMNA TRIM2 IGF2BP1 TERF1 TMED7 PODXL VASP ZC3H14 STAT1 DYRK1A DPYSL4 HMGN5 BDH2 PRKRA HMGCL AS3MT PNO1 CPT2 DCAF1 GTF2F1 TECR FKBP3 HINT3 TAGLN2 MRPL44 MED25 CA2 GPATCH4 PPM1E APAF1 LEMD2 FLNC SMS KIF5C VBP1 PDZD11 AARS2 CUL7 CUL3 CDC123 SELENOO EIF2D MYO5A SEPTIN10 RCN1 PRSS12 PTRHD1 CDH6 ZNF609 UPF3B SCYL2 ADAM15 FXR1 MAVS FNTB TUBB4A ALDH6A1 MAD2L1 CC2D1A NES LRCH3 ARHGAP5 ARFGAP1 ACBD6 LTA4H ATAD5 PRR3 ACADM ANK2 MIPEP MAGED2 MCCC2 CUTC TPM1 SNX4 WDR70 RPL8 ANXA4 QTRT1 HS2ST1 GRAMD1A RAVER2 THNSL1 SNRPE TPX2 EIF1AD PSME3IP1 BCAP31 SYNE2 FDPS APLP2 CTTNBP2NL ARID1B SERPINB1 MRPL49 FH DUSP3 VTA1 PRDX4 MRPL55 NUP42 UAP1 SH3GLB1 ARL2BP VPS26A TTC27 FLOT1 COX5A KIFBP SCRN1 ENOSF1 COMTD1 KYAT3 DIS3L DACH1 TFB2M CD109 GTF2H3 STK10 NNT WARS1 UGP2 ERAP1 PM20D2 TIMELESS PYGL CFL2 ABI1 MRPL19 CDK5 HTATSF1 UTP6 PDK1 OAT PGK1 GPAT3 AP1M1 PDCD4 NSDHL HP1BP3 ETFB KATNA1 HK1 MRPL37 MRPL12 RMDN1 PCMT1 TASOR2 MTHFD1L HPSE RALA PRRC2A PFDN2 WNK1 SSU72 BCL2L13 LRRC1 CTSB DPP7 LRCH2 LGALSL MECP2 EPB41L2 MARF1 SORD EPB41L5 CHMP4B MRPL27 DCP1A FUBP1 IRGQ CALD1 HEATR1 MRPL28 MICAL1 PANK4 DNPH1 KIF4A NEO1 ACAD10 SH3BGRL RHOT1 PDLIM5 CKS1B ELMO2 MDK RRM2 PPM1A INPP4A DNAAF5 DBNL HLA-B DBN1 PEG10 H1-2 SCARB2 RAI14 HSPB1 OTUD4 UCHL5 HTRA1 GSTZ1 APOOL HLA-C GTF2I PI4K2A NAGK TCF25 GSTK1 ERP44 ENO2 YRDC IQGAP3 PMM2 PNP ADI1 PPME1 PLD3 AUH COBLL1 IDH1 CPSF7 PC BIN1 G6PD IARS2 EMC8 SOX2 MOV10 SLC25A5 STXBP1 MIA3 SBDS VCL TLK1 ATP6AP1 PHKB FKBP1A FARP1 SPECC1L IRAK1 SH3BP4 SH3PXD2B CAT ZNF512 PLXNB2 NPM3 RANGRF TP53 DHRS4 BKGD CASTOR2 CSRP1 RTN3 VPS13C CYC1 SUCLG2 PYGB HAX1 EML1 LYPLAL1 PRKAA1 CAMK2D IVNS1ABP GPC3 P4HTM HSDL1 RPS6KA1 PIR STAG1 ITSN1 HSBP1 DCTN1 MTMR14 DHX57 DIPK2A VAMP7 EMD EIF4E2 DNAJA2 NFKB2 DPYSL3 CYFIP2 TMEM87A KLHL13 CBX5 POU5F1 RCC2 ISOC2 DDAH1 ALDOC CD70 IGF2BP2 STMN1 AP2M1 MRPS30 HEBP2 SEPTIN8 PBRM1 DNMBP CMSS1 SNX1 KIAA2013 MYO1E ASNS FBRSL1 GPC4 NHSL1 TRIP12 CNPY2 SAAL1 SCAF4 DCAKD SDR39U1 ERCC4 ITM2B ARHGAP35 TXN2 EIF2AK2 ZNF281 ROBO1 MYCBP2 COTL1 AFDN HSDL2 ATR UBAP2L ANK3 SH3GL1 FBXO38 LRRC40 TFDP1 PLOD2 OCRL ARHGEF12 GALNT2 DCLK1 GPM6A GATD1 SRSF3 RPP30 RAI1 THOP1 MACROD1 DDX49 ESRRA GPD2 NQO1 ZYX UBE2T BAG2 STAG2 ANXA11 SDCBP PML EGLN1 TAP1 TPM3 HIBADH BASP1 GALK1 CCDC88C SLC2A1 MED16 GNPAT RBM26 ACSS2 USP9X GPC1 ACOT9 NT5DC1 BCAT1 SEPHS2 ACAT2 ZNF24 CDCA2 TOR3A UTRN RPL22L1 XRCC3 SMARCD3 IDH3G SRSF10 IGF2R CHST14 MAP4K4 ALCAM ADK GOLIM4 PRR36 HMGB3 ITGA2 CELF2 GATAD2B SIRT1 ACSL4 FYTTD1 DIAPH1 TMX1 PHIP TOR1AIP1 PLEC PALLD FAHD2A PMVK GGH MRPL13 STUB1 EZR SLC7A5 RBP1 MSTO1 DHODH ARID3B MRPL50 LIMA1 CPNE1 EEF2K FLAD1 RAD51 CHP1 GRHPR AKAP11 SEPTIN5 TTC28 ME1 HOMER2 MAN2A1 RAB21 NEK9 LLGL1 CTSD OXCT1 PAFAH1B3 NKAP DSP EHBP1 F11R CPD HECTD1 DECR1 SWAP70 EML4 WLS HNRNPK SOAT1 NUP35 QKI AKAP13 NIPSNAP1 CAMSAP2 LASP1 PPIL4 SCAF8 ACSS1 BLVRB SLC25A10 TOLLIP FKBP7 INPP5A BPNT1 NAMPT SMARCA1 COX15 GSTO1 MRPL9 POLE2 SERPINB9 MACF1 GNS USP11 GADD45GIP1 POLR3C IDH2 STAU2 ARHGAP18 FKBP9 AGL CASP7 WDR1 ATRX CD59 KNTC1 TRIM27 HUWE1 NCDN ABHD16A FLNA TBC1D15 UBE2A CDCA8 BLVRA UBA6 GSS PPP3CA GPX8 MRM3 PLEKHA5 ITM2A SHTN1 PRDX6 UBE2H PFDN4 PRPS2 MYO1D CARMIL1 HBS1L ACAD9 YWHAQ FDXR TMED9 NADK2 NEDD1 TBC1D23 ECHS1 STK4 SLC25A4 TBC1D13 OGFOD1 LARP7 DENND4C SCD PHKA1 HAGH RTN4IP1 NECTIN2 PPP4R3B MRPS26 CAPN1 NAV1 HEATR5A KIF1A LAMP2 ATP6V1G1 ANXA6 CLK3 CDC42BPB GSTA4 AIFM1 ASMTL DGLUCY MAN1A1 DOCK1 NUP93 TAF2 SBNO1 HDAC6 CENPV MLH1 TKFC CNN3 PGLS VPS50 AKR1A1 P4HA2 POLA1 ARPC5 PACS1 TTF2 LAMB1 TTC38 BRCC3 MTMR2 GRK2 SNX5 ACADVL PBDC1 TUBB3 ITGA4 GLIPR2 IKBIP H4C1 TFAM ASRGL1 S100A11 LAMC1 DYNC2H1 MICALL1 KCTD3 UQCRC2 TIMM8A PSMD10 PTBP2 EML2 CCND2 ISYNA1 DUSP9 GTF2H4 AASS NME4 TLN1 MRPL15 TPM4 CEP250 MRPL4 RAB9A HPF1 ZC3HAV1L MB21D2 HNRNPH2 ATPAF2 TOMM22 AFG2A ARMCX3 MRPL17 RIOX1 ANP32E TPP1 PRCP TFRC ASS1 NVL CORO1C MRPL21 CLUH CLASP2 AIP NDRG2 PLCD1 DOCK7 EXOC1 APRT TPI1 EXOC6 GAA WTAP DPH5 AAMP CNN2 PRCC SAMHD1 FAM50A USP3 PITRM1 ADSS2 NPEPL1 UNC119B SMARCD1 BRAT1 CASP3 GLA METTL13 ALDH16A1 TXN CHCHD3 MRPL45 PTPRF DHX40 SEMA6A AP1S2 MTCH1 HIP1 CRMP1 MRPL41 BIRC6 KARS1 PPP4R1 ANKRD52 MTMR9 ETFA CYRIB ACO1 DTL STOM SART3 FASTKD5 GIT1 CDK4 EXOC7 CTSC ANKMY2 GCLC SQSTM1 CBL LPP DGKA GYG1 DUSP23 OSBPL9 PRXL2B EFNB1 NT5C2 ERGIC1 MOCS2 LCMT1 PPP1R14B CHML COMT PTGR1 EPRS1 GON7 DNAJC9 YWHAG ATAD3B JUP SHCBP1 GLB1 RIPK1 OCIAD2 MRPL38 CWF19L2 PDLIM1 FIRRM MARS2 UCK2 SEC22B SLC26A2 RIC8A PBK LNPEP XRCC1 YES1 RIDA BCOR GYG2 ITPR2 PPP2R5D RRBP1 SLC3A2 GSE1 PGM1 PRMT2IP BCKDHB TLN2 CDC45 RCC1 CISD1 PRDX2 SP3 CASP6 GPX7 IMPDH1 UBE2Q1 ZMYND8 GOPC NKRF RAD51C RALY RASAL2 MSMO1 THADA ZC3H4 AK4 TXNRD2 TARS2 TBCE RIOK1 DDAH2 DCPH1 YWHAZ ALPL AURKB GOLPH3 SLC39A10 UFL1 NOTCH2 VPS35 TMEM43 TUBB6 COX4I1 ALDH1B1 MYEF2 PDCL3 WDR44 TRIM9 CKAP4 GRIPAP1 LAGE3 GPRASP2 BCAM GNAI1 MTG1 CKMT1A PDXDC1 CLIP1 SMAD3 SARS2 RPP25 CHM PLS3 ALDH4A1 PMS1 FTO SPTBN2 TBC1D4 HPRT1 LGALS1 EPPK1 FHL1 PLIN2 PGRMC1 ANXA1 STAT5B XPO4 FXR2 PSME1 ALDH5A1 KIF11 PRR11 MACROH2A2 SNX9 PRKAR1A OARD1 GNL3L STRBP FANCD2 SALL2 LDOC1 MYL6 ACOT13 B3GAT3 SBF1 RNF213 FOXP1 TMT1A PRP4K PDK3 VIM C12orf57 DYNC1LI2

Column: 18_2025_5898_MOESM2_ESM.xlsx-DEPs-Unnamed_3
Genes (846): SERPINH1 GLT8D1 SPECC1L HMOX1 DNM1L SLC27A2 DLST GEMIN8 CSDE1 SEC22B ZNF622 OCIAD2 FAF2 BRD2 FAM91A1 GPC1 HINT3 UBAP2L ABHD13 COL18A1 SLC4A2 SACS MRPL49 RPS10 CDCA8 GNL3L CALD1 CGN MYEF2 UBE2S PMVK ITM2B TFB2M GOSR2 ATP7A ZNF281 TONSL EMD CISD2 STXBP3 GRAMD1A HS2ST1 KARS1 ITFG1 SCAF11 LRRC41 SETD3 IQGAP1 MRPL50 NEO1 MFN2 PLXNA3 CDCA5 PC RRP8 STX8 CKMT1A CERS4 PTPMT1 NLRX1 UPF3B CHDH RACK1 HSPB1 PRRC2A DDX42 SNX6 EFNB1 PLS3 NSDHL PGRMC1 TMX4 G3BP2 GLIPR2 LRRC8C FH DARS1 RAB11FIP1 PRKRA CLN3 ACADM ACOT7 EFL1 VIM AFDN ITPR2 ATAD1 CENPF EPB41L5 GNPAT B3GAT3 HACL1 DHX33 EHD1 RUSF1 MAN2B1 PSAT1 TRIM24 HAX1 APEX1 SFSWAP LNPEP EIF3H UCHL1 USP14 RREB1 R3HDM4 SCAMP1 RIF1 TBC1D15 PRRC2C LRRC1 TM9SF3 ARHGAP1 NKAP WDR82 MTHFD2 MTHFD1L HUWE1 OSTC TEFM TMEM33 ATP6V1H PLOD2 SLC25A5 XPR1 HLA-C METTL13 BRD3 RNF149 STT3B SPTBN2 ABCA3 APMAP PIEZO1 EIF3J CLCC1 SLC1A4 NCSTN LUC7L3 LAMC1 CPSF7 FKBP3 KIF2C MACROH2A2 LONP2 INCENP TLN2 DIPK2A CTSB DNM2 SUN1 ZNF598 SDCBP NVL CSNK2A1 PDLIM5 ATP5MG PLEC DHTKD1 SNRPA1 SLC75A1 RBM12B OCRL CDCA2 SF1 MIA3 ENDOD1 SCAMP2 RCC2 BDH1 TFB1M ANPEP SEPTIN9 MSI1 ITM2A STXBP1 TUBB2B KMT2B ISOC1 SPTBN1 EPHA2 COQ8B DARS2 LRRC8E MRPS30 PDCD4 SLC7A5 S100A10 EMC9 PSME1 DECR1 DIMT1 BCL2L13 PLEKHA7 MARF1 TLN1 CPNE2 SLC30A7 ZNF462 CHST14 MRPS25 KEAP1 GNL3 GNAI1 ST6GAL1 AIMP1 PKN3 DPPA4 UBXN4 PSMD2 ACADVL PKM U2AF2 RECQL HDAC6 NAA25 NKRF PLBD2 SRP54 DIDO1 OSBPL9 TTLL12 AGL SUV39H1 RPS18 ADGRE5 GPC3 ACAD10 GATAD2B CPT2 ELMOD2 HSP90AB1 GAA ARF4 ATP9A ANXA1 SSB NES STOM CDK17 CYB5R3 POLR1C HNRNPF SCAF1 CENPH NIPSNAP1 FXR1 PPA1 RPUSD3 MORF4L2 BCKDHA SREK1 ANKRD17 SLC3A2 F11R RTN4IP1 PPP2R5D COIL TMEM132A FOCAD FYTTD1 TSPYL1 RETREG1 RPS17 AASS LDLR LRIF1 NDUFB5 PRRC1 HSDL1 ZNF22 ATR PYCR2 RPRD2 ASPH PSME2 RBM5 DNMT1 FLAD1 AGK TIMM17A GNB1 ABCF2 MEAK7 SRM LRCH2 PGD SLC2A1 DHRS1 CHAMP1 NMT1 BUD23 MKI67 BCORL1 SARNP MAZ KHSRP PRDX1 ELOVL1 MRPL23 HLA-B ACSL4 RIOX2 BCKDHB CSTF1 QSOX1 EPPK1 COQ6 LCLAT1 PLEKHA5 RAB6A UST SAMD1 GMPS CCDC137 ATP6V1A ATP1A3 UQCC1 PLXNB2 POLR1B SIRT6 ATP6V1E1 XXYLT1 LMNA TCF25 ATP2B4 HSPH1 SEC23IP ACP2 HAT1 CTBP1 RMDN1 PDF SETD2 SRCAP DCAKD G6PD ABCE1 PRR3 RPL22L1 PTPRJ SLC25A10 FAM162A RPP25L LUC7L MRPL41 ATP6V1D CAND1 CIAO2A PSMD3 PLCD1 TBCD G3BP1 PTK2 AP1M1 IMPDH2 AP1G1 BCAM LAMP2 IDH2 ATP6AP1 METAP2 GEMIN7 LTN1 BTF3 PLA2G4A TUBB4B TOR1AIP1 PNPT1 ATAD3B GIGYF2 PHGDH DOLPP1 PLD6 TOP3A MRPL37 FARP1 TMEM87A CD59 HTT USO1 CWC27 CD99L2 FLNA CNN3 CHP1 TXNIP SNX1 CLCN3 MRPL14 TASOR2 MRPL19 PEG10 CD109 GPD2 HLA-A HK1 SPG7 TRIP12 KIDINS220 ADCK1 FSCN1 GGT7 NUFIP2 CCN1 CSK GOLT1B TENT4B FAM234A CPOX GIPC1 GYS1 DHDDS HADHB MOV10 FASN TMX1 CHPF MRPL33 AURKB MPP1 NHERF1 TRIM27 COMTD1 CBX5 EZR MRPL45 EXOC4 ESRRA MCUB SLIT2 COMT SYNJ2BP RBM17 HNRNPH2 TAMM41 CHRAC1 PRODH COPB1 UTRN PRPS1 SPTLC2 CDC42BPB CNTNAP1 ITGA7 SRPRA PRSS12 MGA MFF UHRF1 SARS2 AIFM1 ATP6AP2 ATRX ROBO1 NASP SORL1 MRPL24 GATAD2A ITGA4 SDF2L1 HMGB3 UBA1 LRP1 PDLIM1 USP5 PABPC4 AK3 NPC1 SLC19A2 THEM6 PDCD2 UGGT2 SKIC3 UTP25 GADD45GIP1 CPD GPAT3 LLGL1 CD70 TIMM10B PSPC1 LACTB ERGIC1 LYAR PSMD1 ETFDH GART ATP6V1B2 SYTL4 ATP5PF FLVCR1 CEPT1 PTGES3 MTOR RAB3B MELK PRR11 VPS13A CRMP1 ESYT1 RPS15 IFRD2 IKBIP PDAP1 EXOG ATIC CKB RHOT1 PYGL INPP5A RPS19 EEF1A2 BSG MAN1A1 RAB27A STK11IP DIAPH2 EDC3 MYO10 MRPS31 FAM20B MSN SQSTM1 MARK1 NCBP2AS2 DHX57 MSMO1 FUBP1 CISD1 CYP2S1 TAF15 PLAA PARP1 FASTKD5 STX7 TOM1 BAZ1A MYOF ARID1B CBX3 VPS13C NOL8 SLC26A2 QKI ZC3H15 AP3B1 ARID5B PDCD7 AKAP12 GPC4 FAM120C TDRKH MIS18BP1 ZC3H11A LRRC40 SCARB2 EIF4B SLC25A20 USP3 CACNA2D1 CD47 PFKP NOP10 CAPRIN1 ZNF516 ALDH1B1 BEND3 EIF2A SNRPA PRMT1 RO60 SLC25A4 CARMIL1 MRPL20 ISG20L2 PLGRKT TOR1AIP2 MME FLOT1 SEPTIN11 NNT ATL1 POGZ PMS1 GOLPH3 PDHA1 CDH2 CACNA2D2 PRKCI SHOC2 DBN1 OXSR1 DICER1 CDH6 LARP4 PLCB3 ZNF280C TPM1 SPTAN1 MRPL38 CCAR1 LAMA5 AHCY HK2 MRPL22 GRK6 CELF2 CGAS LRRC8A KIF1A RP2 TMEM43 PGAP1 ALPL HBS1L MRPL27 STRAP GYG1 PRCP HTRA1 PNPLA8 EIF5 DNAJC2 RAP2C ABCB7 TMEM59 SEMA6A PROCR RNF213 ADAR PTBP2 JUP ERLIN2 PODXL MT-CYB ATP6V1G1 HLTF STX16 SF3B4 POLR1G ARMCX3 DSG2 NSD1 ITGA2 YWHAH SUN2 TMEM192 IARS2 MRPL2 MPZL1 GNAI2 LLPH ALDH6A1 GPATCH4 ERCC2 EIF2D GNB2 HECA SERBP1 SMARCD1 NACA MRPL40 PSMD11 PSMC4 PTPN9 UQCRB IQGAP3 ASNS PGK1 DEGS1 BLVRA YES1 ETF1 YWHAQ CMPK1 VPS35 RPSA MRPL15 CERS2 PYGB FIP1L1 RAN PEX3 BRD4 ATL2 ORC1 USP10 MARCKS XRCC4 USP9X YIF1A RAB12 TUBB PLEKHG4 ALCAM MRPL39 HPSE NME3 ADNP2 PDCD6IP ADAM15 SEPTIN7 PA2G4 MRPL30 PUF60 MRPL9 SCML2 MRPL21 LGALS1 PDXDC1 GLB1L2 MTFR2 MACF1 ACOT13 SMC6 DGLUCY PPT1 CEP78 XPC C5orf15 SLC25A29 EIF4ENIF1 RBM25 KIF14 CAPZA2 LARP1B BPNT2 FXR2 TPX2 PAF1 TMX3 NOM1 OAT DEK TMT1A TIAL1 TLCD4 NPM3 SCYL1 POU5F1 NCAPH2 GALNT2 RNF169 PON2 LARS1 IPO5 CDC73 EXOC3 IPO11 TAPBP MFN1 MYO1D CADM4 IARS1 RANBP6 ADGRL2 MAGT1 GDAP1 VPS52 CPNE8 TTF2 RPL38 MRPL13 RHBDD2 PABPC4L CENPV MCM7 HYCC1 GALNT1 ENPP1 CLIC1 MIX23 COX5B TOR3A AHNAK MCM4 PSMC3 IDH3G VAT1 ANKHD1 SCAF8 CCDC124 KDM5B MRPL44 RPS2 ATAD5 PARS2 CLK2 PHIP SRSF2 MAP7D3 NTPCR APOOL RARS2 CNNM3 DUSP9 FSAF1 ZC3H7A EPHA4 ENDOG FLNC CUL4B EMILIN3 GRPEL1 SYNE2 MAP2K1 TAP1 ATP2C1 DYNC1LI1 FERMT2 PLIN3 ABCC4 ANTXR1 NMNAT1 RTN4 MARCHF5 DSP RPS21 LMO7 IGF2R SKIC2 GHDC DNMT3A FAM50A NPC2 RPS27 WASHC4 PSMD12 PAICS TOMM22 PSMD8 CKAP4 MYH9 RPL22 SLITRK2 EIF4E DMD BCAP31 CNN2 FLOT2 HMGN5 CBR1 DOCK7 TCF20
